Paper: PMC12808391
Gene lists read by software from the paper's tables and supplementary files (Rummagene). Names were converted to human gene symbols, whatever the organism studied; row order is not kept.

Column: Table1.docx-0-Gene; Table2.docx-0-Antibodye
Genes (5): ACSL4 FTH1 GPX4 SLC7A11 TFRC
